Gene lists read by software from the paper's tables and supplementary files (Rummagene). Names were converted to human gene symbols, whatever the organism studied; row order is not kept.

Genes (7): CYP1A1, TP53, RFX1, SOX11, CYP1A2, GFOD1, OBSL1
Column: main.nxml--Primary_target
Caption: the gRNA targeted the previously described region30 in exon 4 of TP53 (Figure 2A, **Table 1**)  List and specification of the gRNAs used and their alignment to TP53 exon 4 sequenceTP53CYP1A1CYP1A2CYP1A1 CYP1A2GFOD1OBSL1RFX1SOX11

Paper: PMC8399046
